Paper: PMC8650509
Gene lists read by software from the paper's tables and supplementary files (Rummagene). Names were converted to human gene symbols, whatever the organism studied; row order is not kept.

Column: fphar-12-757161.nxml--Locus_name
Caption: have been directly linked to the cause of genetic PD (Deng et al., 2018) (**Table 1**)  Common monogenic forms of Parkinson’s disease-causing locus and genesSNCALRRK2VPS35PRKNPINK1DJ-1
Genes (5): LRRK2, PARK7, PINK1, PRKN, VPS35

Column: fphar-12-757161.nxml--Symbol
Caption: have been directly linked to the cause of genetic PD (Deng et al., 2018) (**Table 1**)  Common monogenic forms of Parkinson’s disease-causing locus and genesSNCALRRK2VPS35PRKNPINK1DJ-1
Genes (6): LRRK2, PARK7, PINK1, PRKN, SNCA, VPS35
